Paper: PMC6375066
Gene lists read by software from the paper's tables and supplementary files (Rummagene). Names were converted to human gene symbols, whatever the organism studied; row order is not kept.

Column: Table_1.docx-0-TF
Caption: and translated regions host motifs for eight types of transcription factors (Figure 4 and **Supplementary Table S1**)  Click here for additional data file
Genes (8): CTCF, CTCFL, E2F4, E2F6, EGR1, HIC2, KLF5, YY1
